Paper: PMC9694522
Source: Rummagene, which extracts columns of genes from supplementary tables. Genes are given as human symbols even where the study used another organism, and not in the table's order.

Column: mmc1.xlsx-Sheet1-CurPocket_ID
Caption: Table S1. 20 potential docking pockets predicted by CurPocket
Genes (11): BBS9, C12orf57, C2, C3, C4A, C5, C6, C7, C9, PLAC8, SUPT20H
